Paper: PMC7871408
Gene lists read by software from the paper's tables and supplementary files (Rummagene). Names were converted to human gene symbols, whatever the organism studied; row order is not kept.

Column: 12864_2021_Article_7420.nxml--Gene_ID
Caption: Out of the **1**  Differentially methylated cytosines (DMCs) found in this study between pre- and post-challenge sea bassFOXJ3–ABLIM2CELA3bNCBP2CILP1GRPT1GLG1aGDPGP1KBTBD13BTPFPBX1ADCY1MMNR2FBXO33SASH1ACOL4A5ROBO3CLDN4TMEM132ECSMD3aTRMT11FURINSPIRE1bPLG (sense); SLC22A2 (antisense)RRM2TNKSbLRRTM4L2FICD (sense); SART3 (antisense)BMP3ZMAT4NOL4LBCCDC30GLI2LRRC3UNC80CHN1PTGFRNMYF5CELF2PRKCQPTPRBNPAS3CRTC2DENND4BGFRA2DLG1BTR30GMPPBMATR3
Genes (35): ABLIM2, ADCY1, BMP3, CCDC30, CELF2, CHN1, CILP, CLDN4, COL4A5, CRTC2, DENND4B, DLG1, FBXO33, FOXJ3, FURIN, GDPGP1, GFRA2, GLI2, GMPPB, KBTBD13, LRRC3, MATR3, MYF5, NCBP2, NPAS3, PBX1, PRKCQ, PTGFRN, PTPRB, ROBO3, RRM2, TMEM132E, TRMT11, UNC80, ZMAT4

Column: 12864_2021_7420_MOESM3_ESM.xls-Sea_bass_DMC_stress-ID
Caption: Out of the 10,**3**  Additional file 3
Genes (33): ABLIM2, ADCY1, BMP3, CCDC30, CELF2, CHN1, CILP, CLDN4, COL4A5, CRTC2, DENND4B, DLG1, FBXO33, FOXJ3, FURIN, GDPGP1, GFRA2, GLI2, GMPPB, LRRC3, MATR3, MYF5, NCBP2, NPAS3, PBX1, PRKCQ, PTPRB, ROBO3, RRM2, TMEM132E, TRMT11, UNC80, ZMAT4
